Paper: PMC8291032 (part 2 of 3)
Source: Rummagene, which extracts columns of genes from supplementary tables. Genes are given as human symbols even where the study used another organism, and not in the table's order.

Column: Table_3.xlsx-class4vs1_up-Unnamed_0
Caption: in both tissues were mostly B-cell or T-cell related (full list of DEGs in **Supplementary Tables 3**)  Click here for additional data file
Genes (976): PRR11, CD2, ITGAX, CD48, GIMAP5, SPN, IKZF1, CR1, MPEG1, TLDC2, CEACAM21, SIGLEC1, KIAA0319, PTTG1, IRF8, BMAL2, CLEC4E, ASPM, SMTNL1, PDCD1, HLA-DQB1, KEL, CD38, PRKCG, APBA2, OR2T10, CCDC170, ICOS, MYBL2, ADD2, CCR6, GBP3, ZNF831, TLR8, TAP2, CD5, ATP1A4, PLCB2, ACKR1, MMP10, GBP1, CGAS, ABCC3, MARCHF1, LAMP3, PRR29, FYN, CD69, SERPINE1, CETP, ADORA2A, CD7, CNTNAP4, HDC, NELL2, SPOCK2, TNFSF8, PLA2G7, GFI1, TOX, RTKN2, ANKRD22, CXorf65, BANK1, TNFRSF13C, KHDRBS2, DCC, CD80, COMP, CENPK, ITGAM, DDX60, PAX5, CD84, TRIM69, PVRIG, OR2T29, PBK, IL32, TRANK1, CENPM, LCP2, HERC6, LILRB4, ARHGAP45, ARHGAP30, ZNF80, PTGER2, FLI1, SERPINB9, OR2L2, OAS1, TRABD2A, OLFM4, PTGER4, GCSAM, TESPA1, SNX10, SHCBP1, TREML2, DOCK8, ASF1B, KLHL6, SERPINA3, HMMR, POU2F2, CCR5, RAB37, NKG7, RELT, RUMY1, MCM10, BCL11B, NT5DC4, FANCD2, HTR3A, FNDC1, CCL20, MX1, GJB3, GABRP, LPXN, DQX1, DUSP2, BTK, PCED1B, NUSAP1, LILRA1, GIMAP4, SLFN12L, MYO1F, IGLL5, DNASE1L3, CXCL9, UBE2L6, C12orf42, SDS, LCK, STAP1, TNFRSF9, UBASH3A, IL23R, MYBPC2, MIXL1, IL16, SELPLG, S1PR4, FAS, OR2AG2, CEACAM3, IGF2BP3, A2ML1, RAB33A, HLA-DQA1, HLA-B, SP140, ADGRF1, RASA4B, MMP7, PTAFR, TPX2, BATF, JAKMIP1, DTHD1, HLA-DOB, IFI44, CDCA2, PREX1, TXLNB, LGALS9C, LILRA4, RHOF, RGS7, CHST11, KIAA1549L, TNFSF13B, CCL19, PTCRA, HTRA4, SH2B2, PRDM1, TUBB3, SERPINA9, IL6R, FPR3, ARNT2, H2AC11, CYBA, CCNB2, APOBEC3B, TMC8, BCAS4, FANCA, H3C4, ITGB2, TBX21, CP, DAZL, TTC24, OAS3, MEI1, CLEC12A, CST4, SLFN14, LY86, HLA-F, CD79A, MATK, GPR25, PLEKHG7, KIF20A, IFI30, APOBEC3H, DTL, CCRL2, UBD, RELB, STAT4, RGS18, CD79B, LRRC25, CYP24A1, OR2T2, LSAMP, EXOC3L4, RSAD2, IRF9, GZMM, LAT2, IRF4, ADGRE3, ESCO2, LRP8, ST8SIA1, PRKCB, HLA-DRA, TMEM176B, CXCL11, CD1C, SLC7A7, PDCD1LG2, POU2AF1, CFAP54, SECTM1, XCR1, SPIB, DENND1C, PLSCR1, NME8, TNFSF11, AURKB, SAMHD1, PARVG, SLAMF8, GIMAP7, APOA2, KIF11, CLEC2D, H2BC13, MMP20, HPSE, GAB3, ERMN, SAMD9, NFAM1, DOCK10, SLC35G5, CLEC4C, SH2D3C, UNC13A, TGFB1, SEPTIN3, TOP2A, RIPOR2, FCER1G, EVI2B, PSMB8, ST6GAL1, STX11, MICB, KIF18B, MS4A4A, IL21R, WAS, TYROBP, GPR65, HLA-DMA, GPR85, H2AC13, MSC, GZMA, FXYD5, MCOLN2, PLA2G4C, CST7, GBP4, LIMD2, PTPRO, SAP25, SAMD3, OIP5, BASP1, CR2, ITGAL, MYB, ETS1, CXCR3, TAP1, NLRP1, MAP4K1, CDT1, TNFRSF4, SP110, CDK1, PRKCQ, CORO1A, IFIT3, CD226, IGFLR1, C11orf21, ADAM19, LAX1, MYO7A, OR2T34, BTLA, NUGGC, CRTAM, KMO, SKA1, ENAM, CXCR4, ST8SIA4, IL2RA, EBI3, PNOC, RSPH10B, CALHM6, ZBP1, CLNK, FCRLA, IL10, PLA2G2D, KLRK1, LY9, P2RX2, FCRL1, ACAP1, KIF23, TNFRSF10A, CRLF2, EXO1, H3C13, DIAPH3, TCL1A, ELF4, C4A, RASGRF1, EGR2, TMEM176A, LINGO3, CD1E, EOMES, SERPINA1, CLSPN, ADA2, TYMS, SIRPB2, SLCO5A1, GTSF1, NEK2, SEPTIN6, IKZF3, CD4, PPM1N, NCCRP1, STAT1, RALGPS2, ALOX5, C1QC, CARMIL2, FGR, PHEX, NR5A2, SPIC, MMP9, TPSAB1, SNX20, TIPE2, PI3, FCRL6, RGS13, MMP1, HLA-DOA, VNN2, NCF1, NABP1, GPR141, CDC7, AGAP2, LYL1, TSBP1, GBP5, CDCA5, CPA3, GAPT, MKI67, PMAIP1, SLC26A4, DDIAS, IL3RA, TNR, WDFY4, C1orf162, H4C11, PTPRCAP, HLA-DPB1, MEFV, TIMD4, IL27RA, KYNU, HOXB2, HLA-DRB1, OR3A2, CASQ1, RGS19, RASGRP1, PBX4, IRF1, HHEX, PACSIN1, CTSS, UTS2R, OR2G6, LAPTM5, SLC9A9, LMNB1, GRAP, IL2, SEL1L3, TROAP, HCLS1, MS4A2, CD300LF, AOAH, IL6, FCRL2, E2F8, SPI1, C19orf38, PIF1, MYBL1, JAML, XAF1, RUFY4, KIF4A, FDCSP, F5, HSH2D, COL22A1, DCHS2, CCL22, HSF5, C7, NIBAN3, HOXC4, CD1B, ACOXL, BICDL1, BTN2A2, GDPD4, FASLG, XCL2, RTP4, KBTBD8, NUF2, RTN1, CPA5, AFF3, PTGDS, XCL1, LTB, PARP15, PSMB9, HVCN1, TRAF1, PLEK, CENPE, TSPAN32, FCGR2B, KRT13, P2RY10, WIPF1, DSG3, MEOX1, H3C12, CEACAM4, GPSM3, SIGLEC14, SH2D1A, ADGRG5, TRAT1, TFEC, DOCK2, UGT1A7, ESPL1, EZH2, MELK, CD19, FMNL1, PLEKHG1, CYSLTR1, CD6, RCSD1, GNGT2, PTPRC, DOK2, RESF1, FERMT3, RUNX3, GRAPL, VPREB3, APOC1, DLGAP5, EPSTI1, CR1L, LRRC18, HCK, IL12B, C1QL1, MYBPC1, SLAMF1, MILR1, CHST2, CD3D, TRAF3IP3, BUB1, AIF1, OR5B21, CKAP2L, TRPA1, NCF4, CXCL10, STAMBPL1, CD300C, FYB1, SEPTIN1, TASL, RNASE6, SLAMF6, NDC80, ARRDC5, CADPS, ISL2, CSF2RA, CCR8, LILRA5, PLCG2, OASL, SLAMF7, SCML4, HK3, NYAP2, EVI2A, IL2RG, COTL1, SFRP4, CNR2, SYK, DAPP1, SLC7A11, ITK, IFIT1, LIF, COL4A4, AIRE, NCAPG, SACK1D, CACNA1I, LGALS9, ADGRE1, KLRB1, TOX2, CD207, ITGAD, TNFAIP8, ARMH2, UBE2C, IL1R2, ENPP6, STK10, CXCR6, GMFG, HLA-E, RASGRP2, IFI27, SMAP2, FUT7, IL2RB, COL19A1, CYFIP2, IFI44L, IRF7, SLC1A4, FCRL5, TDO2, RAD51, HLA-DPA1, ANKRD44, IL18RAP, CENPI, ARHGAP15, C2, TIGIT, CCDC141, STMN2, CKS2, NLRP14, CD163, CPNE5, CD74, ARHGAP25, P2RX5, NUP210, NIPAL4, SELL, KCNA3, CCR4, ST18, PCLAF, GZMB, CD37, FAM78A, SEMA7A, NFATC1, GREM1, ZNF860, C1QB, MCUB, CFP, HJURP, TLR10, MAP3K8, TREML1, SRGN, GRAP2, SELP, CXCR5, WNT10B, TTK, GPR171, RHOH, RUBCNL, ICAM1, SIGLEC7, NPL, ABCB11, IGSF6, BUB1B, NPHS1, LUM, CDK5R1, MMP25, RENBP, PIM2, LCNL1, BLK, GPR183, LCP1, LEF1, BRCA2, HORMAD1, PHACTR1, ALOX15, PTPN6, B2M, CD1A, FCMR, CD70, RASAL3, LYPD2, TNF, CYTH4, FLT3, KCTD17, CFB, OSBPL3, CXCL13, SLC28A3, ANXA2R, ISG20, ZAP70, PIK3CG, CSF2RB, TAGAP, MYO18B, PARP14, EML6, ACSL5, CENPF, GIMAP2, HLA-DRB5, CSTA, IL24, CIMAP1B, CLEC17A, P2RY6, SLA, PRF1, HLA-C, PTPN22, CD8B, KIF2C, CD3E, TNFSF14, TOGARAM2, CD180, LAT, LTF, SGO1, LTA, FCRL3, IFI16, CERKL, APOBEC3G, C3, KIFC1, PRDM8, KRT2, TICRR, PLAAT4, CD86, CD163L1, NCR3, PMCH, PDE6G, COXFA4L3, KIF15, CEP55, CMPK2, LILRB1, P2RY8, CPVL, C5orf58, CDC45, ADAMDEC1, VSIG1, KLRG1, SAMD9L, TNFAIP3, HCST, LGI2, SLC12A3, CD27, CCL8, TYMP, ANGPTL6, TRIM14, LGALS2, CD40LG, AIM2, SLC2A3, CYBB, TMEM156, KNL1, CD247, IL12RB1, KIF18A, RUMY2, SIRPG, PIK3CD, SLC2A6, C4B, REC8, GMIP, APOBEC3D, CD28, IL4I1, ZC3H12D, BCL2A1, FOLR2, TAS2R60, ALOX5AP, PIK3R5, H1-5, HAPLN3, STARD4, ISG15, IL1B, IFI6, MX2, CD8A, CD72, PAPLN, SCIMP, BRIP1, SASH3, PTPN7, BICD1, ORC1, RHBDF2, TLR7, PYHIN1, BST2, GZMK, TNFRSF13B, IL33R, DNAH8, CARD11, FAM177B, ITGA4, HLA-DMB, SLC17A9, CXCL5, DEPDC1, CCR1, OTULINL, IRAG2, ETV7, CLEC10A, ARPC1B, MYO1G, EMB, MS4A7, CUX2, ABI3, LAG3, ADAMTS6, RBP5, RASSF2, ICAM4, ZBED2, PLAC8, HOXA2, GPR52, CTLA4, CD68, GTSE1, MUC12, BTN3A1, DRC12, GLT1D1, UBE2T, DHRS9, RAC2, IL10RA, PTGES, IL9R, ADAM8, BTN3A3, CD52, DOK3, CHN1, CD96, STRA6, ODAPH, SIGLEC10, FGD2, ARHGAP4, SH2D2A, TFF1, CDKN2A, FCER2, HASPIN, ARHGAP9, CENPA, THEMIS2, FCHO1, NFKBIE, PLXNC1, APBB1IP, TMEM119, C16orf54, MAB21L4, SIT1, ANLN, CD22, FCN1, CCR7, SAMSN1, IFITM1, POLQ, PLD4, MMP11, F2R, ITGB7, KCNAB2, SHANK1, HSD17B14, OR10A2, HLA-DQA2, TNFRSF1B, MS4A6A, ANKRD55, ANK1, KLHDC7B, CD3G, DPEP2, CIITA, CCL2, APOBEC3A, IL4R, HOXB3, HLA-DQB2, OR2T5, TRIM22, CXCL1, DNAJC5B, NCKAP1L, LST1, NRROS, CD53, CLEC4F, BIRC5, IL7R, NCR1, PARP9, THEMIS, AICDA, ADCY7, GPR174, ART4, HLA-A, KLK8, PSTPIP1, FOXP3, OAS2, CHRNA6, CD1D, SHISAL2A, SLA2, C1QA, DPPA4, HRH2, AKNA, BIRC3, RRM2, ALPK2, SLC34A2, CD200R1, BIN2, OR6A2, SLCO2B1, LILRB2, FCRL4, CAMK4, TNIP3, NLRC5, LIX1, SELE, KIF21B, CCL21, PLK1, GPR132, NEIL3, BFSP2, PCDH15, VCAM1, PTGFR, JAK3, PGGHG, PPP1R16B, TRPV2, PLEKHO1, H3C14, IDO1, PATL2, SIGLEC6, H1-3, CASP8, COL4A3, FGD3, IL21, CTAGE6, MS4A1, PPP1R18, OSBPL10

Column: Table_3.xlsx-class4vs1_up-Symbol
Caption: in both tissues were mostly B-cell or T-cell related (full list of DEGs in **Supplementary Tables 3**)  Click here for additional data file
Genes (993): TOX2, IKZF1, PHACTR1, PIK3R6, ADGRG5, OR2L2, RSPH10B, PPP1R18, MUC12, BFSP2, HTRA4, MEFV, H4C9, TMEM119, WIPF1, TRIM14, TICRR, BTN3A1, SELP, SLC12A3, CD3D, ABCC3, CD72, HOXB2, SIGLEC5, OSBPL10, TNFAIP3, SKA1, KIF18B, AKNA, EGR2, CCL2, HCK, TNFSF11, LCP1, CRLF2, RELB, HRH2, CENPM, MICB, PAX5, DCC, PCED1B, NCKAP1L, SPIC, TPX2, DOCK8, SLC2A6, IFI16, LRP8, CD207, IL4I1, TNFRSF9, AICDA, GBP4, IL16, TRAT1, ADAMDEC1, CDCA5, S1PR4, CD8B, LILRA4, TAGAP, TLDC2, PSMB9, NEK2, APBA2, CCDC141, RGS18, DIAPH3, LILRA5, EZH2, GBP5, C4A, GAPT, CD40LG, CD86, ST8SIA4, XCL2, FLT3, UBASH3A, CCR7, H2BC3, DNAH8, RTN1, PTPN7, CXCR3, CDC45, PRF1, MYBL2, KLRC4-KLRK1, LGALS9, CCL18, KIAA1549L, VNN2, UBD, CADPS, IRF4, BUB1B, CD70, PBK, BUB1, NKG7, DTL, HAPLN3, H3C2, MMP11, IL21R, KIF11, SLFN14, RAB37, ADCY7, RNASE6, C4B, CD53, PMAIP1, HSF5, SLAMF6, CD180, CST4, EOMES, PAPLN, CR1L, PLD4, ESPL1, CXCL11, CD226, AIF1, OR2L8, DENND1C, CYBB, P2RY8, SLFN12L, LAG3, GBP1, GIMAP5, CD96, PI3, KLHL6, BCL2A1, KLRB1, MMP10, SHISAL2A, CUX2, ERMN, RASGRP2, H3C10, FGR, IL24, SERPINB9, H2AC16, PTGER4, DPEP2, CYFIP2, LRRC25, NABP1, KIAA0319, TAS2R60, UGT1A7, PTGFR, CARMIL2, LY86, STAT4, CHST11, SLC34A2, PPM1N, LAT, CD6, IRF9, ARHGAP45, TCL1A, TTC24, MELK, IGFLR1, TSPAN7, MARCHF1, CACNA1I, GIMAP7, RALGPS2, KHDRBS2, CD48, CYTH4, XAF1, PCDH15, PARVG, PRR11, ITGA4, MS4A6A, GIMAP2, KEL, MYO7A, OR2G6, CCL19, ENPP6, SLC7A11, CD84, MCUB, CD2, SLA, FCRL1, H3C3, ADAM8, CXCL13, CD1A, FANCA, ACKR1, KCNAB2, EXOC3L4, GPR141, OR2AG2, GREM1, BANK1, FASLG, BIRC5, FMNL1, PRKCB, HPSE, MMP20, LGI2, IL3RA, LY9, SLC9A9, DPPA4, TLR8, ISG20, GLT1D1, CERKL, RAD51, CCR8, IGSF6, LILRB2, IRF1, HLA-DQB2, CIITA, CSF2RB, NR5A2, WNT10B, FAM177B, HERC6, ARHGAP25, KIF21B, PLAC8, PARP15, DLGAP5, ICOS, CLEC4F, MPEG1, BRIP1, SLAMF7, PLA2G4C, ISL2, BICDL1, CR2, TNFSF14, IL2RA, C1QL1, KLK8, REC8, RUMY1, GABRP, ARHGAP4, H4C11, FAS, CXCL9, TRIM22, VSIG1, SASH3, TOX, TBX21, NRROS, LIF, GNGT2, CTLA4, NELL2, CENPK, OLFM4, LILRB4, CD1C, GRAPL, CCL21, PACSIN1, COTL1, CD68, TRANK1, IGLL5, CD200R1, SLA2, MS4A4A, GCSAM, XCL1, NLRP14, KLRK1, H2AC14, LCP2, SLC35G5, SLC17A9, IL12B, MAP3K8, PTAFR, CD8A, VCAM1, MYO1G, RTP4, PLEKHO1, SFRP4, PTGES, SLCO5A1, NIBAN3, H3C7, CLEC4E, SELE, SLC7A7, PTPRC, OTULINL, CENPI, CD247, OR2T10, OR2T29, SEPTIN1, GBP3, H4C13, APOBEC3D, PIK3CD, DQX1, PHEX, BIRC3, SH2D3C, FCRL5, RGS19, ST8SIA1, FCRL4, SPI1, NDC80, TMEM176B, HLA-B, MYB, LTA, ATP1A4, TNIP3, IL9R, BIN2, PTGER2, FGD2, NEIL3, COL4A4, SPN, SERPINA1, OR6A2, OR5B21, CIMAP1B, APOA2, KYNU, H3C14, LYPD2, CD5, SYK, MS4A1, PIK3CG, BCAS4, CLEC2D, CD1B, DNAJC5B, NPHS1, SIRPG, GPR25, SLC26A4, HLA-A, AFF3, RESF1, EML6, DHRS9, CENPE, ARHGAP11B, NCR3, SHCBP1, PCLAF, HOXA2, TYROBP, SMTNL1, OR2AG1, LILRB1, ISG15, RASSF2, CHRNA6, UBE2C, CD69, EXO1, CXCL5, CDKN2A, TIMD4, CSTA, PSMB8, RUMY2, TDO2, TNFAIP8, ZC3H12D, HVCN1, DOCK10, SLAMF1, RAC2, NFATC1, SAMSN1, IFI44, TRABD2A, COL19A1, C7, CEACAM4, RASGRP1, F2R, FYB1, IL18RAP, CASQ1, TNF, FCN1, IRF8, IFI44L, CLEC4C, BST2, SH2D1A, BRCA2, RENBP, CPVL, PDE6G, OR2T2, GFI1, C3, CD28, PLAAT4, ALOX5AP, SERPINA3, TMEM156, BTN3A3, EBI3, PLSCR1, RHOF, MYO1F, CLSPN, SLC2A3, SAP25, HLA-DMB, ZBED2, ANLN, IL6, IL10RA, SP110, NUF2, IL27RA, HLA-DRB5, KLRG1, HLA-C, CHST2, CXCR6, VPREB3, HK3, ARNT2, CCR4, H2AC13, HLA-DPB1, C2, CALHM6, MKI67, ITGAL, LIX1, HLA-DOA, CCL4L2, H3C4, RBP5, RASA4B, KCTD17, GJB3, ITGAX, HSH2D, B2M, MMP25, SAMD3, PIM2, PLA2G2D, DEPDC1, NFAM1, RASGRF1, CEACAM3, RASAL3, HASPIN, IGF2BP3, CHN1, ANKRD22, MCOLN2, BATF, ARHGAP9, FCMR, CARD11, ANKRD44, RUFY4, IFIT3, GIMAP4, HCST, CCR6, IRAG2, IL1B, SCML4, H2AC17, IL4R, SLAMF8, PYHIN1, ITGB2, COL4A3, CD3G, CYSLTR1, CPA5, C1QB, CEACAM21, SIT1, PRDM8, CD1D, PRDM1, CENPA, TIGIT, OASL, POLQ, NCAPG, ORC1, KIF15, KRT2, ITK, FLI1, TRIM69, SHANK1, FCRL6, HSD17B14, LIMD2, ZNF860, GTSF1, DTHD1, IL6R, PNOC, SRGN, GZMB, GPR52, GTSE1, CCL20, RAB33A, DOCK2, NUSAP1, RGS7, CYBA, CCL5, DAPP1, TFF1, ANK1, IL1R2, HLA-E, SPIB, XCR1, SEMA7A, LGALS9C, CXCR4, UBE2L6, TRPV2, H3C11, FCER1G, CD4, GZMK, CST7, PBX4, F5, RHOH, ST18, APOBEC3B, OAS2, MEI1, TREML1, MAP4K1, P2RY10, IL10, TYMS, AOAH, OAS3, CNR2, WAS, CD74, IL2, SIGLEC7, KMO, CPNE5, NT5DC4, TRAF1, PLK1, PTPRO, TMC8, P2RX2, HMMR, H2BC17, GAB3, NLRC5, MX1, BICD1, CD37, KIF20A, CYP24A1, SP140, SCIMP, HORMAD1, TROAP, CXCL1, LUM, STMN2, ADORA2A, ANKRD55, LYL1, ADGRE1, FYN, PTCRA, ALPK2, H2BC9, DNASE1L3, AIM2, ENAM, MS4A2, EVI2B, FCRL3, CCRL2, PMCH, NME8, IKZF3, NCF1, RTKN2, STAT1, HTR3A, FOLR2, PSTPIP1, CMPK2, MEOX1, TTK, HLA-DOB, FNDC1, PARP9, CSF2RA, TGFB1, MYBPC2, CDCA2, CTSS, CFP, PATL2, ACAP1, ADGRE3, TIPE2, ALOX15, BASP1, ARRDC5, SAMD9, H3C12, SAMD9L, HOXB3, CENPF, RCSD1, TOGARAM2, AIRE, SNX10, TLR7, LINGO3, EPSTI1, RHBDF2, TOP2A, TPSAB1, IL12RB1, CCDC170, RELT, ABI3, UNC13A, PTTG1, MILR1, KIR3DL2, CDK5R1, CGAS, DRC12, CD22, FERMT3, SH2D2A, TRPA1, CKS2, FCHO1, NPL, IL33R, GPR183, HOXC4, ETV7, MYBL1, IL7R, PRKCQ, TNFRSF4, A2ML1, CD3E, TNFRSF1B, KIF4A, IL23R, H4C1, APOBEC3H, STRA6, CP, SIRPB2, ANXA2R, C1QC, LCK, RUNX3, LTB, ANGPTL6, FCER2, THEMIS2, LSAMP, LAX1, P2RX5, H2AC4, PDCD1, FXYD5, MMP1, NYAP2, SEL1L3, ZNF831, ABCB11, LST1, IFI30, FDCSP, SH2B2, CKAP2L, CD80, TAP1, CCR5, LMNB1, LCNL1, NCF4, CCL4, PLEKHG1, CCR1, POU2F2, AGAP2, IFITM1, TMEM176A, CD79B, BCL11B, SIGLEC6, CD300LF, HLA-DRB1, PLEK, MX2, CDK1, AURKB, THEMIS, BTLA, PDCD1LG2, ZBP1, GPR174, DDX60, SACK1D, DCHS2, NUGGC, KCNA3, SIGLEC14, LPXN, TNFRSF13B, NLRP1, SEPTIN6, CORO1A, IL2RB, GZMA, DAZL, H3C8, SMAP2, STARD4, ITGAM, LAPTM5, H4C12, DUSP2, CETP, SLC28A3, H3C13, LEF1, STX11, CXCL10, IFI27, CEP55, CLEC12A, CDC7, SNX20, PIK3R5, PPP1R16B, KIF18A, APOBEC3G, PIF1, CD52, CD163L1, GRAP, KRT13, IL21, FCGR2B, STK10, HDC, DOK3, KBTBD8, ITGB7, OAS1, ACSL5, FOXP3, TNR, FCRLA, STAMBPL1, IL32, MIXL1, ETS1, CD19, TLR10, NCCRP1, TNFSF8, FGD3, E2F8, CDT1, HLA-DRA, SLCO2B1, IKBKE, JAK3, HJURP, HLA-DQB1, PTPN6, MMP9, MCM10, SEPTIN3, PREX1, LAMP3, TSPAN32, FPR3, LRRC18, LGALS2, TREML2, GRAP2, PTGDS, LAT2, H1-5, SIGLEC10, POU2AF1, SLC1A4, PLA2G7, CD1E, H1-3, ZNF80, TFEC, PARP14, SERPINA9, PTPN22, ZAP70, GPR132, SDS, APOBEC3A, CNTNAP4, CLEC10A, KIFC1, IL2RG, P2RY6, BTN2A2, KLHDC7B, CCL22, ADAMTS6, IFIT1, FUT7, BLK, KIF23, ARPC1B, COL22A1, APBB1IP, TXLNB, MEF2B, GPR171, NFKBIE, ADA2, HLA-DQA2, EMB, MMP7, CCL4L1, STAP1, COMP, CD300C, TNFRSF10A, CASP8, SGO1, CRTAM, OR3A2, BMAL2, ARHGAP15, ICAM1, CLEC17A, UTS2R, ADAM19, GZMM, MYBPC1, SERPINE1, CD79A, MATK, UBE2T, TESPA1, KNL1, TAP2, PLXNC1, KIF2C, H2AC11, FANCD2, PVRIG, OR10A2, PLEKHG7, PTPRCAP, RUBCNL, CPA3, RRM2, GPR85, CCL8, DSG3, OSBPL3, JAKMIP1, CR1, TUBB3, WDFY4, MSC, SPOCK2, HHEX, PRKCG, LTF, PLCB2, SECTM1, CAMK4, ARHGAP30, GMIP, CLNK, ADD2, H2BC14, ACOXL, IFI6, HLA-DQA1, CD7, CD38, IDO1, BTK, ELF4, OR2T5, GPSM3, APOC1, ART4, EVI2A, CD163, ICAM4, SELL, GMFG, CXCR5, MS4A7, DOK2, HCLS1, IRF7, LILRA1, SELPLG, CD27, JAML, C1QA, GDPD4, TRAF3IP3, MYO18B, ESCO2, ASF1B, PLCG2, TNFSF13B, NIPAL4, PGGHG, RGS13, TYMP, HLA-DMA, H2BC13, OIP5, CCNB2, RIPOR2, HLA-DPA1, ITGAD, TNFRSF13C, ST6GAL1, HLA-F, FAM78A, OR2T34, NUP210, SIGLEC1, NCR1, ASPM, ALOX5, SAMHD1, RSAD2, ADGRF1, CFB, FCRL2, GPR65, CTAGE6

Column: Table_3.xlsx-class4vs1_down-Unnamed_0
Caption: in both tissues were mostly B-cell or T-cell related (full list of DEGs in **Supplementary Tables 3**)  Click here for additional data file
Genes (184): RFX6, LRRTM4, CDKL2, GOLGA8Q, FABP7, TRIM74, MYH11, CD300LD, CGB7, GSTT2B, POU2AF2, NXF3, PLA2G4F, MYOC, GPR12, GP1BB, SLC6A15, ABCC8, TMEM72, CDH19, TRIM9, INHBA, CDH12, CCDC60, CEL, OGDHL, SCGB3A1, TLCD3B, LRP1B, CLCNKB, KY, TCP11X2, LYPD1, BEX1, CLVS2, FAM162B, DLX3, RBFOX1, C2orf72, ACTC1, MKX, EPHA5, DHRS2, NECAB2, KCNA1, TG, ZAR1, RTL1, DAB1, CA8, DAPL1, ARHGDIG, RHCG, CWH43, CPA1, OSR1, SYT13, SOX2, MT3, OPCML, GRM7, ANGPTL4, OR7A5, SLC39A2, SLC9A3, RXRG, NPAS4, HHATL, IGSF1, SPMIP5, SLC6A17, TAC1, ADAMTS19, PCSK1N, STH, SCRG1, WIF1, FXYD2, FXYD4, PLPPR1, SCUBE1, MDGA2, CRISP3, LMAN1L, VWA5B1, CMTM5, FRMPD1, PPP1R14A, CRTAC1, ACTG2, ITLN1, MRGPRX3, KRTAP5-8, CLGN, BMPR1B, SHC4, AKR1B10, DCX, SLC30A2, STK32A, KRT81, KNDC1, KCNJ16, ANO4, RBM24, PLPP4, TMEM253, TCEAL5, EMX2, DLK1, STAC2, SLC5A7, ATP6V1C2, CA10, CDH4, RIMS4, CCDC13, CES1, SLC26A9, CRLF1, FAM156B, NALCN, IL17B, CNN1, PCDH10, UNC13C, CIMIP2C, SHISA9, SLC10A4, ATP13A5, CPLX3, TLL2, NTF3, CAMK2B, CRHR1, NXPH4, FOXD3, TMEM59L, SCNN1G, MAT1A, SAMD5, APLN, GAS2, NOS1, COL9A1, ARSL, NWD1, MYOZ1, SPINK7, DNAJC22, SYT9, LGR6, GLYAT, NECAB1, MTUS2, KRTAP3-2, USP6, SPEG, SCNN1B, WFDC1, COL11A1, FAM135B, HYAL4, CPNE4, KLK15, SPINK6, CDH8, TBX22, HSD11B2, CRYM, KLK4, PTGES3L-AARSD1, GRIA2, FGF14, BRINP1, LGI3, C1orf87, CCDC169, KLK3, DPP10, LRATD1, KLK1, NKAIN3, FXYD6-FXYD2

Column: Table_3.xlsx-class4vs1_down-Symbol
Caption: in both tissues were mostly B-cell or T-cell related (full list of DEGs in **Supplementary Tables 3**)  Click here for additional data file
Genes (181): OPCML, MRGPRX3, KY, COL9A1, FAM156B, TCEAL5, DLX3, EPHA5, SLC39A2, CPA1, OSR1, FAM135B, GPR12, FOXD3, SPEG, HYAL4, FAM162B, TG, NXPH4, NECAB2, CRYM, CD300LD, NECAB1, FABP7, GSTT2B, MAT1A, LMAN1L, DCX, CLGN, TRIM74, MDGA2, SOX2, ACTC1, PCSK1N, NWD1, OR7A5, SLC26A9, TLCD3B, RBFOX1, CRHR1, IGSF1, FXYD4, SHISA9, BRINP1, EMX2, TMEM59L, INHBA, NOS1, CCDC60, ADAMTS19, CLCNKB, MRPL30, PLPPR1, AKR1B10, CEL, SAMD5, CRISP3, APLN, KLK4, CA8, NKAIN3, LRRTM4, ANO4, FXYD6-FXYD2, DAB1, ITLN1, DAPL1, CMTM5, LRP1B, CRLF1, PLA2G4F, TMEM72, CPLX3, VWA5B1, SCGB3A1, ATP13A5, PLPP4, CCDC13, CCDC169, GLYAT, KCNJ16, GOLGA8Q, KCNA1, GRIA2, TCEAL6, HSD11B2, RIMS4, OGDHL, FGF14, TMEM253, SCNN1G, LGR6, STAC2, KRT81, SPINK6, MKX, GAS2, MYOC, DHRS2, IL17B, KLK15, ZAR1, SYT9, CDH19, KRTAP5-8, SLC9A3, CWH43, RHCG, STH, MYOZ1, SHC4, BEX1, MYH11, PPP1R14A, TAC1, SPINK7, CNN1, CDH8, SLC6A17, RXRG, GRM7, CGB7, ABCC8, KNDC1, CDH4, TLL2, RTL1, LYPD1, FXYD2, SCRG1, KLK1, KLK3, DNAJC22, ATP6V1C2, UNC13C, NTF3, SLC6A15, SLC5A7, BMPR1B, FRMPD1, ACTG2, ANGPTL4, CLVS2, NXF3, KRTAP3-2, MT3, GP1BB, TCP11X2, MTUS2, CDH12, TBX22, SCNN1B, STK32A, USP6, WIF1, PTGES3L-AARSD1, SLC30A2, CPNE4, SLC10A4, LRATD1, CDKL2, LGI3, DPP10, WFDC1, SYT13, COL11A1, CA10, PCDH10, ARHGDIG, DLK1, HHATL, NALCN, ARSL, SCUBE1, TRIM9, CRTAC1, RBM24, CES1, NPAS4, CAMK2B, RFX6

Column: Table_3.xlsx-class4vs3_up-Unnamed_0
Caption: in both tissues were mostly B-cell or T-cell related (full list of DEGs in **Supplementary Tables 3**)  Click here for additional data file
Genes (865): CCR5, NPL, SAMD3, RIPOR2, WNT10B, TPX2, ZNF683, RHOH, NUF2, CD200R1, CORO1A, CHRNA6, GMIP, ART4, DOK3, RELB, POU2F2, RAB33A, HK3, HLA-F, RMI2, HLA-DRA, SLC7A11, CD1C, KRTAP5-9, ITGAL, CDC7, UBD, CDT1, LGALS9, SAMD9, SPIB, CTSW, MSC, UNC5A, KIF2C, LILRB2, ZBP1, EGR2, PLXNC1, BRCA2, PTPRCAP, OAS2, MMP11, SIT1, ZNF80, SYT1, MUC12, IL12RB1, GPR132, CPNE5, LTF, IL33R, IL4I1, HLA-DQA2, BMAL2, HLA-B, TK1, DENND1C, CD79A, RGS19, CD3E, TSBP1, KHDRBS2, GZMA, ICAM1, STX11, OR5B21, LAT2, FCN1, CHIT1, BTLA, KBTBD8, BBOX1, CXCL6, TESPA1, BUB1, TASL, HOXB2, MFSD2A, TDO2, AKNA, ADAMTS6, CD27, POU2AF1, ZAP70, P2RY6, ANXA2R, ITGB2, UBE2C, CCL20, IL21, DTHD1, SLA, LGALS2, CFAP54, SERPINB9, RALGPS2, FUT7, SPATC1, XCL2, CDK5R1, SLC2A6, PHGR1, ODAM, CD5, C11orf21, C1QB, RHBDF2, CXCR6, OAS3, TYMS, LRP8, TFEC, DOCK2, COTL1, NME8, CLEC4F, SRGN, CGAS, NINJ2, APBA2, EXO1, TNFSF8, MND1, STAT1, HLA-DRB1, CSF2RB, KIF18A, IFI16, DNAJC5B, TRIM14, LAPTM5, FOLR2, TNFAIP3, TOX, FCRL4, MMP1, C1orf162, CCNB2, CYFIP2, SLC2A5, TLDC2, SELPLG, ERAP2, PLA2G7, MMP9, IGF2BP3, BATF, AIRE, PRKCG, ITK, HLA-DMA, SIGLEC7, TFF1, CYTH4, CLEC10A, P2RY10, IFITM1, LST1, APBB1IP, FCER2, SERPINA3, PARP14, KCNAB2, RAC2, HTRA4, CCNA2, E2F8, MEFV, CD74, PLA2G2D, PRR29, RUBCNL, FCHO1, CD4, KIF20A, CD80, RAD51, SPOCK2, DIAPH3, SNX10, HLA-DRB5, OR2G6, PNMA3, TNIP3, GFI1, CR1L, ARHGAP45, FERMT3, AICDA, CENPE, CLEC17A, CD22, SPIC, GZMB, NCR3, NIBAN3, XAF1, OASL, TLR8, SIGLEC14, DOK2, MEI1, SIRPB2, JAK3, CHST11, UNC13A, CR2, PTGER4, C5orf58, COMP, MMP13, GPR25, CYTIP, TUBB3, CACNA1I, DOCK8, PIK3CG, GPR171, CD53, CD40LG, CCR7, OR2L2, TROAP, CLSPN, SP140, IL18RAP, CDKN2A, SHCBP1, TRAF3IP3, FCGR2B, PDE6G, IRF9, DCHS2, PPP1R16B, OSBPL3, ISG15, NCAPG, SP110, TRABD2A, TNFAIP8, RASGRF1, AURKB, LIMD2, KIF4A, KLHDC7B, NLRC5, CCL8, MCM10, KYNU, SERPINA1, DSG3, CCDC170, ST8SIA4, PATL2, HCST, FASLG, CD52, CD68, TICRR, TTC24, GPSM3, IL21R, KIF18B, GJB3, MYO16, DDX60, CCR6, WAS, SLA2, LILRB1, EPSTI1, CDKN3, IL18R1, LAT, SCIMP, OR3A2, CP, PTPN22, ESPL1, CYP24A1, SELL, RUNX3, HLA-C, ADA2, PLCB2, BTK, PRKCQ, CNTF, CDC45, MBOAT4, C7, BUB1B, KIF23, PREX1, GBP4, PIF1, LILRA4, FLT3, ORAI2, KNL1, CXCR4, TACC3, CD72, BTN2A2, CCL22, ETV7, C1QA, HASPIN, SLC26A4, PSMB8, BASP1, ALOX5, TMEM154, KLRB1, ZC3H12D, AGAP2, FCRL5, ST6GAL1, MCOLN2, TNR, THEMIS, TNFRSF9, CARMIL2, FGD2, CD28, CIMAP1B, MARCO, LAX1, MCUB, PTPN6, ADCY7, PLEKHG7, GBP1, SASH3, CD69, C16orf54, HLA-DOA, LSAMP, TCL1A, CXCL10, RHEBL1, APOBEC3H, CXCR3, PAX5, CNR2, FBN2, TMC8, CXorf65, ITGAD, TRPV2, OR2T34, IRF8, CST7, GLT1D1, DHRS9, H1-3, TAS2R60, PRR11, EBI3, PCDH15, TNFRSF13C, PPM1N, C4A, NUGGC, TOP2A, OR52N4, IL4R, RGS13, FCRL6, PLEKHO1, CD1D, RELT, IL10RA, TFR2, RUMY2, CD86, PTTG1, HCLS1, GPR141, ARHGAP4, STRA6, DEPDC1, UTS2R, BICDL1, CALHM6, CARD11, CD300C, TAP1, CASQ1, CLEC12A, IL1B, TMEM119, PLK4, CD3G, ACAP1, CXCR5, NCKAP1L, OR2L5, CUX2, SEPTIN3, LY86, ASF1B, LPXN, CD48, ANKRD22, IRF1, SCML4, CPA5, NFATC1, H1-5, SIRPB1, VCAM1, CUZD1, OR2T3, ADAMDEC1, GPR174, SLC7A7, OR2T29, DLGAP5, CD8B, GIMAP5, CTLA4, PLAC8, GRAP2, MYL3, H2AC11, NYAP2, BST2, S1PR4, CCR1, SMTNL1, RASAL3, RASGRP1, EXOC3L4, MATK, PMAIP1, OTULINL, RRM2, LIX1, ARNT2, PRDM1, NCR1, CXCL13, CCR3, FGD3, MMP7, H2BC13, NCF4, STAT4, RSAD2, NABP1, PARP15, TMEM150B, KIF15, CEACAM3, RTP4, ANLN, CCL2, ALOX5AP, CENPF, GBP5, C12orf42, TRAT1, HTR3A, PHACTR1, HCK, APOBEC3D, SLAMF8, HRH2, RBP5, FAM177B, EOMES, ISL2, TLR10, ESCO2, BTN3A3, SLFN14, SERPINE1, MELK, H3C4, COL19A1, LCP2, PIK3R5, LCP1, CERKL, SECTM1, ASPM, C1QC, ARHGAP30, MYO7A, PLEK, CD247, ERMN, IFIT3, CIITA, COL22A1, CKS2, IKZF3, FCMR, GZMM, MIXL1, MYBL2, SEMA7A, OAS1, CD180, C2, EMB, SLCO5A1, PHEX, FCRL3, RASSF2, TNFSF14, CLEC4C, ANKRD55, HVCN1, ST18, HLA-DOB, ITGAX, P2RX5, MS4A6A, CKAP2L, CST4, CCDC141, TLR7, FYB1, GCSAM, FNDC1, LCK, VNN2, ARHGAP25, FDCSP, IL12B, CYBB, APOBEC3B, DPPA4, CSTA, GAPT, IL24, ALPK2, OXGR1, CADPS, PTPN7, PYHIN1, SLFN12L, ABCB11, PTCRA, CD38, MX1, IDO1, BLK, LRRC18, BFSP2, KRT13, PARP9, KIR3DL2, TNFSF11, COL4A3, IKZF1, PLD4, KIAA0319, NPHS1, APOL1, MPEG1, CHST2, CXCL5, MYCL, PMCH, PIM2, HSH2D, PLEKHG1, HLA-DQB1, KCNA3, PNOC, MX2, LTB, SIGLEC10, CDK1, HMMR, DDIAS, IGSF6, JAKMIP1, KLHL6, DAZL, MS4A1, RTN4R, SIRPG, TRAF1, CD70, CD84, AOAH, CD163, HLA-G, KLRK1, CLEC2D, CR1, SLC28A3, IRF4, IFI27, ORC1, CEP55, LAG3, MARCHF1, RAB3C, CD2, MYO1F, MYO1G, TNFRSF4, PSTPIP1, ARRDC5, ANGPTL6, PDCD1, CD1A, CD226, GZMK, CD96, XIRP1, PACSIN1, SLAMF6, TOX2, ITGA4, H4C11, TNFRSF13B, FANCA, GABRP, FXYD5, NUSAP1, HLA-DQA1, ISG20, HOXC4, ADAM8, CAMK4, BANK1, DPEP2, NKG7, HHEX, JAML, DQX1, SACK1D, IL2RA, LIF, WIPF1, NFAM1, PRKCB, GINS4, CMPK2, SERPINB2, NEIL3, KRT2, CFP, PBX4, EVI2A, ADGRG5, RHOF, TIGIT, GTSE1, F2R, PTPRC, PARVG, IL2RG, IL7R, CD1E, DNASE1L3, CD3D, H2AC7, CCL21, HLA-DMB, ZNF831, CXCL1, FCRL2, MNDA, GPA33, TNFRSF10A, BIRC3, XPNPEP2, BCL11B, LTA, IFI30, ANK1, ACSL5, AIM2, XCL1, FAS, SIGLEC6, NDC80, MICB, EZH2, TMEM176B, RAB37, SIGLEC1, P2RX2, MYO18B, GIMAP7, STK10, DTL, ABI3, CCL19, ABCC3, HLA-DQB2, MYBPC2, ADGRF1, CENPA, BIN2, IFI44, XCR1, PRF1, GPR52, LAMP3, ITGB7, FPR3, CD7, P2RY8, TSPAN32, BCL2A1, FAM111B, IGFLR1, HLA-DPA1, TNF, RUMY1, ZNF860, SH2D1A, KMO, MFNG, NCCRP1, H2AC13, NCF1, CENPK, RNASE6, SLAMF1, TTK, IVL, NUP210, PTPRO, MAP4K1, EVI2B, KIFC1, TNFSF13B, CD300LF, APOBEC3G, GPR137C, GPR65, BIRC5, IL16, VPREB3, COL4A4, IFI6, ARHGAP15, PAPLN, IL6R, HLA-A, LEF1, LILRA1, CLNK, FCRL1, APOC1, ICOS, CFB, TAGAP, VSIG1, DAPP1, IL27RA, CRTAM, LRRC25, SKA1, KIF11, CDCA2, PCED1B, GRAP, CTSS, PSMB9, CD37, CDCA5, SYK, RCSD1, STAMBPL1, SHISAL2A, HSF5, NT5DC4, SLAMF7, CXCL9, PBK, SH2D2A, CD6, CYSLTR1, CPVL, A2ML1, FCRLA, TMEM156, PLAAT4, ASGR2, LILRB4, RUFY4, WDFY4, BRIP1, KIF21B, IL2RB, OR2T5, NELL2, PCLAF, HJURP, H3C12, TAS2R41, CEACAM21, SEPTIN1, STAP1, POLQ, AFF3, LINGO3, NETO2, OR7D2, IL1R2, SPI1, DOCK10, SLC12A3, TIMD4, THEMIS2, F5, MKI67, SGO1, GMFG, ADAM19, SAMD9L, LCN6, HAPLN3, SAMSN1, PPP1R18, SLC6A12, RASGRP2, CD79B, KLRD1, TPSD1, CXCL11, FOXP3, TRIM22, C4B, WNT16, GIMAP2, STMN2, IL32, CCR4, PLA2G2A, TRIM69, CD19, SNX20, SH2B2, UBASH3A, CCDC150, NEK2, DNAH8, CLIC3, TYMP, SLC2A3, IRAG2, PIK3CD, SPN, IFI44L, CD8A, HLA-DPB1, ENAM, HERC6, LMNB1, ARHGAP9, TBX21, FGR
